Paper: PMC10837925
Gene lists read by software from the paper's tables and supplementary files (Rummagene). Names were converted to human gene symbols, whatever the organism studied; row order is not kept.

Column: 13048_2024_Article_1351.nxml-Table_2-Gene
Genes (15): TP63 RAD52 FANCG MSH5 TEP1 GALT ERCC6 FANCM AR IGSF10 MSH6 NUP107 MLH1 POLG GDF9

Column: 13048_2024_1351_MOESM7_ESM.docx-0-191_POI-related_genes
Genes (23): RAD50 UIMC1 NOTCH2 BRCA2 POLG2 SMC3 AARS2 MSH5 TLK1 STAG3 PGBD3 SYCP3 ANKK1 RMI1 HARS2 LHX8 CITED4 FOXO3 EIF2B2 HSF2BP ESR1 FANCI HSD17B4

Column: 13048_2024_1351_MOESM7_ESM.docx-0-191_POI-related_genes_1
Genes (22): BLM TNF SOHLH1 EIF2B4 RECQL4 HUS1 FOXO4 MLH1 RAD51 NR5A1 TEP1 CCNB1IP1 CLPP POLR2C ESR2 STAR MSH6 MCM2 FANCL MCPH1 ANKRD31 PGRMC1

Column: 13048_2024_1351_MOESM7_ESM.docx-0-191_POI-related_genes_2
Genes (21): RAD52 MCM3 AR BRSK1 MLH3 FSHB FANCM POU5F1 SYCE1 EIF2B5 EXO1 RNF212 BMP15 WRN NABP2 NUP107 CPEB1 SOHLH2 ADAMTS16 IGF1 PGRMC2

Column: 13048_2024_1351_MOESM7_ESM.docx-0-191_POI-related_genes_3
Genes (21): ABRAXAS1 FSHR MCM7 ATG7 MND1 TEX11 SOX3 IGF2R WT1 ADAMTS19 FIGLA PRDM1 HELQ SALL4 NANOS3 SYCE2 PMM2 ATRX EIF4ENIF1 BMPR1A RBBP8

Column: 13048_2024_1351_MOESM7_ESM.docx-0-191_POI-related_genes_4
Genes (23): NBN BMPR1B SYCE3 ADAMTS9 MCM8 FMR1 ERCC1 POU5F1 C3 PRIM1 ATG9A IGSF10 XRCC2 MRE11 HFM1 FANCA CYP17A1 TP63 SPATA2 RCBTB1 SF1 TG GALT

Column: 13048_2024_1351_MOESM7_ESM.docx-0-191_POI-related_genes_5
Genes (20): ERCC2 MCM9 BMPR2 SYCP1 FANCC XRCC4 PSMC3IP POF1B ATM CAV1 AIRE KHDRBS1 REC114 GDF9 CYP19A1 TGFBR1 HK3 FOXL2 MRPS22 SPIDR

Column: 13048_2024_1351_MOESM7_ESM.docx-0-191_POI-related_genes_6
Genes (23): PSMC3IP MT-ATP6 POLG AMH NOBOX MSH3 RAD1 LARS2 REC8 BNC1 CITED1 TGFBR3 ZNF830 SGO2 DACH2 ERCC3 SYCP2 FANCD2 FOXO1 PADI6 SPO11 TRIM37 MEI1

Column: 13048_2024_1351_MOESM7_ESM.docx-0-191_POI-related_genes_7
Genes (22): RAD21L1 NAIP SMC1B GREM1 MSH4 DMC1 TGIF2LX LHCGR HORMAD1 FOXO1 BRCA1 POLG PCSK1 CITED2 SYCP2L SRD5A1 ERCC6 NOG FANCG MEI4 TWNK AMHR2

Column: 13048_2024_1351_MOESM8_ESM.docx-0-Meiosis_and_DNA_damage_repair
Genes (27): REC8 HUS1 BMPR2 MND1 SYCP3 NR0B1 STRA8 CITED1 AMH RECQL4 REC114 WT1 POU5F1 GPR3 CBX2 ERCC1 ATM NOBOX ZFPM2 FMR1 EIF2B2 SMC1B SGO1 PTEN ERCC6 KIT PRDM1

Column: 13048_2024_1351_MOESM8_ESM.docx-0-Meiosis_and_DNA_damage_repair_1
Genes (27): RAD21L1 ADAMTS16 EIF2B5 ERCC2 RAD1 SGO2 GREM1 HFM1 SMC1B FOXL2 TLK1 TCF21 TOP3B KITLG AMHR2 MSH4 CTNNB1 PGRMC1 ERCC3 SMAD1 SPATA2 NR5A1 BRCA2 TGIF2LX CITED2 ANKRD31 CDKN1B

Column: 13048_2024_1351_MOESM8_ESM.docx-0-Meiosis_and_DNA_damage_repair_2
Genes (27): ADAMTS19 BLM BCL2 PGBD3 SMAD4 PGRMC1 REC8 HAX1 GDF9 MSH5 POF1B CITED4 CDC25B NABP2 DHH CYP11A1 HORMAD1 PRIM1 SALL4 TRIP13 RSPO1 EXO1 SMC3 FOXO1 TGFBR3 LHCGR HSF2

Column: 13048_2024_1351_MOESM8_ESM.docx-0-Meiosis_and_DNA_damage_repair_3
Genes (28): POLR3H MSH3 CDK2 TIAL1 LHX8 ADAMTS9 CLPP EMX2 CYP17A1 FOXO1 HSF2BP MCM8 TP63 KHDRBS1 FIGLA SOX9 FANCA MLH3 SPO11 GJA4 BCL2L2 STAG3 UBB SF1 NOS3 PGRMC2 SMAD5 SPIDR

Column: 13048_2024_1351_MOESM8_ESM.docx-0-Meiosis_and_DNA_damage_repair_4
Genes (26): NANOS1 FMN2 ZNF830 LHX8 MRE11 SOX8 XRCC4 AR POR POF1B FOXO3 RAD51 INHA SOHLH1 CYP19A1 MEI4 MCM9 UBR2 CPEB1 BMP15 FGF9 FANCC NUP107 MSH6 RMI1 STAG3

Column: 13048_2024_1351_MOESM8_ESM.docx-0-Meiosis_and_DNA_damage_repair_5
Genes (30): SYCE1 FANCM ZFX MRE11 POLG SRY MEI1 FANCG BMP4 MT-ATP6 RNF212 FANCD2 FST MCM2 INHBA POU5F1 RBBP8 PMS2 FOXO4 CPEB1 TWNK RAD52 NANOS2 NANOS3 DIAPH2 FOXL2 RAD50 SYCE2 SOHLH2 DAZL

Column: 13048_2024_1351_MOESM8_ESM.docx-0-Meiosis_and_DNA_damage_repair_6
Genes (25): FOXO1 GATA4 SOX3 PDGFRA CCNB1IP1 BMP8B NANOS3 POLG2 MCM3 MLH1 DIAPH2 FANCL FSHR ATRX WNT4 PSMC3IP CYP26B1 NAIP SYCP1 NOBOX INHBB RAD50 FANCI ESR1 SYCE3

Column: 13048_2024_1351_MOESM8_ESM.docx-0-Meiosis_and_DNA_damage_repair_7
Genes (22): DMC1 ABRAXAS1 NBN GDF9 FOXO3 SGO2 GJA4 MCPH1 MCM7 STAR TEP1 BMPR1B PSMC3IP POLR2C TEX11 SYCP2 LHX9 BMP15 DND1 FIGLA RAD51B WT1
